Paper: PMC7064375
Source: Rummagene, which extracts columns of genes from supplementary tables. Genes are given as human symbols even where the study used another organism, and not in the table's order.

Column: v1.xml-Table_2-Unnamed_0; v1.xml-Table_3-Unnamed_0
Genes (10): VEGFD, NRP1, NRP2, VEGFC, FLT1, PGF, KDR, VEGFB, VEGFA, FLT4
